Paper: PMC7720881
Gene lists read by software from the paper's tables and supplementary files (Rummagene). Names were converted to human gene symbols, whatever the organism studied; row order is not kept.

Column: hyp-77-147-s002.docx-0-Protein
Genes (5): HPRT1 SLC12A1 SLC12A3 SLC9A3 TBP
